Paper: PMC9205785 (part 1 of 2)
Source: Rummagene, which extracts columns of genes from supplementary tables. Genes are given as human symbols even where the study used another organism, and not in the table's order.

Column: 41591_2022_1789_MOESM6_ESM.xlsx-a_Drug_v_Time-Unnamed_0
Caption: < 0.05 of the interaction term time × medication (Fig. 5b and Supplementary Data **4a**)  Longitudinal mixed-model gene expression analysis
Genes (285): AADACL2 ABRA ACKR2 ACTG2 ACY3 ADAMDEC1 ADAMTS3 ADGRA3 ADGRF4 ADORA3 ADRA2B AMPD1 ANXA8L1 APOBEC2 ASB15 ASB2 ASB5 ATP2B2 ATP8A2 B4GALNT4 BCHE BCL2L10 BLK BPIFB2 C1QTNF8 C1orf94 C5orf58 CA2 CA3 CA8 CA9 CALML5 CAMK1G CASP14 CATSPERE CAVIN4 CCDC196 CCIN CCL22 CCL27 CD207 CDS1 CDSN CEACAM4 CFAP161 CHI3L1 CHIT1 CHRND CIDEA CIMIP6 CKM CKMT2 CLDN19 CLEC1B CLEC2A CLEC3A CLEC4G CLEC6A CLHC1 CLUL1 CNGA4 CNTN1 CNTN3 COL25A1 COPS7B COXFA4L3 CRCT1 CTCF CTXN1 CWH43 CXCL11 CYP2J2 CYP4F22 CYSRT1 DAPL1 DCAF4L1 DCSTAMP DDN DDX19A DDX3Y DEFB132 DIS3L2 DMKN DRC1 DRP2 DSG1 ECEL1 EMILIN3 ENKUR ENPP6 ENTREP2 EPCAM FAM3B FBP2 FERMT1 FMO1 FOLR3 G0S2 GDF6 GJB4 GLP1R GLYAT GOLM2 GPATCH1 GPBP1L1 GPC5 GPR135 H2BC5 HAPLN1 HBG1 HES7 HGD HHIP HJV HNRNPUL1 HOXD10 HOXD13 HPS4 HS6ST2 IBSP IDO1 IGFBP1 IGSF9 IL18RAP IL20RB IL36RN IL6 IMPG1 INO80 IRGM IRX4 KCNF1 KCNJ1 KDM4C KDM5D KIF24 KLK5 KMO KRT14 KRT2 KRT25 KRT73 KRT75 KRT77 KRT9 LAD1 LAIR2 LAMP5 LBX1 LCE1D LCE2A LCTL LGALS7B LHX8 LINGO4 LMNTD2 LRRC7 LY6D LY6G6C MAP3K7CL MATN3 MB MC4R MMP10 MMP7 MPZ MRLN MS4A1 MSMP MUC19 MUC2 MUC7 MYBPC2 MYBPH MYEOV MYH6 MYL1 MYL11 MYL4 MYLK4 MYOT MYOZ2 NDRG3 NLGN4Y NRTN NT5C1B NXF3 OCA2 ODAM OPN1SW OR51L1 OR52N4 ORM1 OTX1 PAX5 PCDHA12 PCDHA13 PCDHB6 PCDHGB2 PDZRN4 PEG10 PFKFB1 PGA4 PHAF1 PI16 PIP PLEKHA2 PNPLA1 PPP1R17 PPP2R2C PRIMA1 PSAPL1 RAB44 RAB5B RASSF6 RBP2 REELD1 RELN RHOXF1 RIOK3 RIPK4 RNF128 RNF175 SAA1 SBSN SCEL SCGB2A2 SERPINA12 SERPINB12 SERPINB13 SERPINB2 SERPINB5 SERPINB7 SFN SFRP5 SH3BGR SH3GL2 SHISA3 SHISA6 SHISAL2B SKOR1 SLC27A6 SLCO6A1 SMCO3 SMIM2 SMN2 SMR3B SMYD1 SNIP1 SP5 SPDYC SPINK5 SPRR2G SSTR5 ST20-MTHFS STMN2 STON1-GTF2A1L SUSD4 SYT4 SYT8 TAC1 TCTN2 TERF1 TFIP11 TMEM185A TMEM215 TMEM238 TNNT2 TP53AIP1 TRIM55 TSPAN19 TSPAN8 TTLL13 UCP1 UPK3A USP9Y VGLL2 VSTM2A WDR55 WEE2 XIRP2 ZBTB32 ZFP92 ZNF3 ZNF578

Column: 41591_2022_1789_MOESM6_ESM.xlsx-b_RTX_response_v_Time-Unnamed_0
Caption: < 0.05 of the interaction term time × medication (Fig. 5b and Supplementary Data **4a**)  Longitudinal mixed-model gene expression analysis
Genes (313): ABRA ACAN ACHE ACTA2 ACTC1 ADGRE1 ADRA2C AKR1E2 ALLC ALX1 ANKRD1 ANKRD23 ANKRD34B ANKRD55 ANO5 APOBEC2 APOD AQP5 ARG1 ART3 ART4 ARX ASAH2 ASB10 ASB12 ASB15 ASB2 ASB5 B4GALNT1 BBOX1 BEST3 BIRC7 BNC1 BPIFB2 C4orf54 C6orf58 CA3 CA8 CA9 CACNG1 CACNG6 CASP14 CASQ1 CAV3 CCL19 CCL3L1 CD207 CDH19 CDSN CERS3 CHODL CHRM2 CHRNA4 CIDEA CIDEC CIPC CKMT2 CLDN19 CLEC1B CLEC3A CLVS2 CMTM2 CMYA5 CNTF CNTN3 CNTNAP4 COL2A1 COL7A1 CRCT1 CRISP3 CSN1S1 CSRNP3 CSRP3 CTAGE15 CWH43 CXCL11 CXCL13 CXorf65 CYP2C8 DDN DDX3Y DEFA3 DEFA4 DEFB132 DLX1 DNAAF11 DNASE1L2 DRP2 DSC3 DSG1 DTNA DYNLT5 EEF1A2 EFNA3 EIF1AY EMILIN3 ENPP6 ENTPD2 ETV4 FABP7 FAM3D FBP2 FBXL22 FBXO40 FITM1 FLG2 FLRT3 FMO1 FOXD3 FOXS1 FSTL5 GALNT13 GALR1 GDPD2 GJB4 GJB5 GLP1R GPC5 GPD1L GPR12 GPR21 GPRIN2 GRIN3A GYG2 HBG1 HCN1 HJV HMX1 HOXD10 HP HPCAL4 HSPB3 IGFBP1 IGFL2 IGFN1 IL20RB IL36B IL36RN IP6K3 IRGM IVL KCNAB1 KCNIP2 KDM5D KIR2DL1 KLHL40 KLK11 KLK7 KRT14 KRT23 KRT5 KRT75 KRT77 KRT80 KRT9 KRTDAP KY LCE1C LCN6 LEFTY1 LGALS7 LGALS7B LGR5 LHX8 LINGO4 LIPM LMOD2 LMOD3 LNP1 LOXHD1 LRRC14B LRRC38 LRRC39 LRRC61 LRRC9 LTK LY6G6C MAFA MB MMP10 MS4A1 MS4A6E MUC15 MUC5B MUSTN1 MYADML2 MYCL MYH1 MYH2 MYH8 MYL1 MYL11 MYLK2 MYOD1 MYOM2 MYOT MYOZ1 NCMAP NECAB2 NKAIN4 NMRK2 NNAT NPY5R NR0B1 NR2E3 NT5C1A NTS ODAM OGFRL1 OPRPN PADI2 PAQR6 PCDH7 PCDHA1 PCSK2 PEBP4 PEG10 PERM1 PIP PKIA PKP3 PLEKHB1 PMP2 POF1B POPDC3 PPDPFL PPP1R27 PPP1R3A PRKAA2 PTPRQ PVALB PYGM RAMP1 RASGEF1C RBM24 RDH12 RETN RIPPLY2 RNASE7 RNF175 RORC RPS4Y1 RPTN RRAD RSAD2 S100A1 S100A14 SAA1 SAA2 SBSN SERPINA12 SERPINB12 SERPINB2 SERPINB7 SH3BGR SHISA3 SLAMF1 SLC16A12 SLC27A6 SLC29A2 SLC9C1 SLCO6A1 SMCO1 SMCO3 SMIM1 SMPX SMTNL2 SORCS1 SOSTDC1 SPINK5 SRPK3 ST6GALNAC5 STRIT1 SYPL2 SYT4 SYT8 TAC1 TBX4 TCAP TECRL TGFBR3L TM4SF20 TMEM132B TMEM151A TMEM170B TMEM178B TMEM26 TMEM52 TMPRSS13 TNFRSF17 TNNC1 TNNC2 TNNT1 TNNT3 TP53AIP1 TRIM54 TRIM55 TXLNB UNC45B UTS2 VSIG8 VSTM2A WFDC2 WFDC5 WNT16 XIRP1 XIRP2 ZFP92 ZG16B ZNF106 ZNF311 ZNF750 ZPBP

Column: 41591_2022_1789_MOESM6_ESM.xlsx-c_TOC_response_v_Time-Unnamed_0
Caption: < 0.05 of the interaction term time × medication (Fig. 5b and Supplementary Data **4a**)  Longitudinal mixed-model gene expression analysis
Genes (110): ACKR2 ADH1C ANKRD18A ARC ARHGAP11B ASIC1 ASPNAT B3GAT1 B4GALNT4 BEST4 C6 CADM4 CAMK1G CD177 CFAP45 CHIT1 CIMIP2B CLEC17A CLEC3A CLUL1 CNR1 CNTF CNTN3 COL24A1 CPNE4 CR2 CRHBP CYP1A1 DCSTAMP DMRTA1 DNM3 DRP2 ENOX1 ENTPD2 ENTREP2 EXOC1L FAM135B FTCDNL1 GDF10 GLYAT GPR135 GPR15 GPR150 GPR18 GPR20 GPR33 HBQ1 HIGD2B HORMAD1 HOXA4 IGFBP1 IL17RB INSM1 ITIH1 KCNA5 KCNQ5 KDM5D KIAA0825 KIF26B KRTAP29-1 LIPE LPA LTA LYG1 MANSC4 MEPE MPZ MS4A3 MYBPH MYO16 NIM1K NLGN4Y NOS2 NT5C1B NUPR2 NXF3 ODAD4 OLFM3 PCDHGB2 PKD2L1 PLCXD3 PLEKHS1 PLP1 PPP1R14C PRND RAB27B RAB44 RAMACL RNF112 RNF128 RSPO3 SH3BGR SHISA3 SLC6A16 SORCS3 SPX ST8SIA6 SULT4A1 SYNGR4 SYT10 TBATA TCAP THAP10 TMEM178B TMEM255A TNNC1 TTPA UCP1 UGT3A2 XCR1

Column: 41591_2022_1789_MOESM4_ESM.xlsx-a_Refractory-Gene
Caption: tocilizumab failed to induce response (multidrug resistant/refractory, n = 40 for histology, n = 3**2**)  Three-way DEG analysis of patients who were pro-rituximab, pro-tocilizumab or refractory
Genes (1262): ABCA2 ABCA3 ABCB1 ABI3BP ABLIM1 ABO ABR ABTB1 ABTB2 ACACB ACAD11 ACADSB ACAN ACAP3 ACCS ACIN1 ACKR4 ACTC1 ACTG2 ACTN1 ACTN4 ADAM11 ADAMTS10 ADAMTS7 ADCY2 ADCY4 ADCY5 ADCY6 ADCY9 ADGRE3 ADGRF5 ADGRG3 ADGRL1 ADGRL2 ADHFE1 ADRA2A ADRA2B AFAP1L1 AGAP5 AGRN AHDC1 AHI1 AHNAK AHSP AKAP1 AKAP8L ALDH8A1 ALOX12 ALOX15 ALPK3 ALS2CL AMOT AMOTL1 AMOTL2 AMPD2 AMY2B ANAPC2 ANGPT2 ANGPT4 ANK1 ANKFY1 ANKK1 ANKMY1 ANKRD23 ANKRD33B ANKRD34A ANKRD52 ANKS1A ANKZF1 ANO2 ANO8 ANXA3 AOC3 AP3M2 AP4B1 APAF1 APBB2 APBB3 APOBR APP AQP1 AR ARAP3 ARG1 ARHGAP1 ARHGAP17 ARHGAP21 ARHGAP23 ARHGAP29 ARHGAP32 ARHGAP33 ARHGAP35 ARHGEF10 ARHGEF15 ARHGEF17 ARHGEF26 ARHGEF28 ARHGEF7 ARMH4 ARVCF ASAP2 ASCC2 ASH1L ATG16L2 ATG2B ATN1 ATOH8 ATP1A2 ATP2B4 ATP9A AUTS2 AZGP1 BAIAP3 BBS2 BCAM BCAR1 BCL2L2 BCL6 BCL9L BCOR BEND7 BGN BICRAL BIRC6 BLTP1 BMP4 BMX BOC BRD1 BRD8 BRF1 BTBD9 BTNL8 BTNL9 C1orf115 C1orf198 C20orf96 C2CD2 C3orf62 CA2 CA4 CABIN1 CACHD1 CACNA1C CACNA1H CACNA2D2 CACNB1 CALCOCO1 CALD1 CALHM5 CAMK2G CAMKK2 CAP2 CAPN3 CAPN5 CAPRIN2 CARD10 CARMIL1 CASC3 CASKIN2 CASP2 CASQ2 CATSPER2 CAVIN1 CAVIN2 CBLN3 CCDC121 CCDC14 CCDC188 CCDC3 CCDC40 CCDC68 CCDC9B CCL28 CCM2L CCNL2 CD109 CD300LG CD34 CDC14B CDC42BPA CDC42BPB CDH13 CDH19 CDH24 CDH5 CDK5RAP2 CEACAM19 CELF6 CENATAC CEP126 CEP170B CEP44 CEP68 CEP95 CFAP70 CFAP91 CGNL1 CHKA CHODL CHRD CHST3 CHSY3 CIC CILP2 CIZ1 CKAP5 CKB CKMT2 CLASRP CLC CLCN4 CLEC3A CLSTN1 CLU CMIP CMTM2 CMTM5 CNN1 CNNM2 CNNM3 CNOT12 CNTNAP1 CNTNAP3C COBLL1 COCH COG1 COL11A2 COL12A1 COL16A1 COL18A1 COL21A1 COL24A1 COL27A1 COL2A1 COL5A3 COMP CORO2B CORO6 CPE CPEB2 CPSF7 CRAMP1 CREBBP CRIM1 CRISPLD1 CRMP1 CROCC CRTC3 CRY2 CRYAB CSAD CSDC2 CSF3R CSPG4 CTNND1 CTPS2 CTTN CX3CL1 CXCR1 CXCR2 CYP26B1 CYP2D6 CYP2D7 CYP4B1 CYP4F3 CYP4X1 CYTH3 D2HGDH DAAM1 DAAM2 DCAF5 DCHS1 DCLK2 DDHD2 DDX11 DDX17 DDX19A DDX42 DENND3 DES DGCR2 DGCR8 DGKD DHX16 DHX34 DHX37 DHX38 DIDO1 DIS3L2 DIXDC1 DLG3 DLG5 DLGAP4 DLL1 DLL4 DLX5 DMPK DMTF1 DMTN DNAAF5 DNAH1 DNHD1 DNM1 DNMBP DOCK1 DOCK9 DOK6 DPF2 DPH1 DSP DST DTX4 DVL2 DYNC1LI2 DZIP1L EBF3 ECE1 ECHDC2 EDN1 EEF2K EFHD1 EHBP1 EHD2 EHMT2 ELF4 ELOVL7 ELP1 EME2 EML3 EMX2 ENDOD1 ENGASE ENKUR ENO2 ENOSF1 ENPP3 ENTPD3 ENTREP1 EOGT EP300 EPB41L2 EPB42 EPG5 EPHA2 EPN2 ERCC3 ERG ERICH3 ESR1 EVC EXOC3 EXOSC10 EZH1 FAM107A FAM156A FAM180A FAM193A FAM193B FAM219A FAM222B FAM229A FAM234A FAT4 FAXDC2 FBRS FBRSL1 FBXO21 FBXO31 FBXW8 FCHSD1 FGD5 FGF2 FGF9 FGFR1 FGFRL1 FHIP1B FHIP2B FHL1 FHL5 FIGN FKBP9 FLCN FLNB FLNC FLT1 FLYWCH1 FNBP4 FNIP1 FNIP2 FOXC1 FOXC2 FOXJ2 FOXJ3 FOXO1 FOXO6 FOXP4 FRMD3 FRMD7 FRY FTSJ3 FYCO1 FZD4 FZD8 GABBR1 GABRE GALNT8 GAREM1 GATAD2B GBA2 GBF1 GDF6 GDI1 GDPD5 GEMIN5 GFOD1 GGT7 GIGYF1 GLB1L2 GLDN GLG1 GLIS1 GLIS2 GLYR1 GNAZ GOLGA8A GOLGA8B GOLGA8N GOLGB1 GP1BA GP1BB GP9 GPAM GPATCH8 GPC1 GPIHBP1 GPM6B GPR107 GPR146 GPR17 GPR75 GPRASP1 GPSM1 GRIPAP1 GSE1 GSN GSTM2 GUCA1B HACE1 HAL HBA1 HBA2 HBB HBG1 HCN3 HDAC7 HECTD3 HELZ2 HEMGN HEPH HERC1 HGS HGSNAT HHIP HIF3A HIP1 HIP1R HIVEP2 HMGXB3 HNRNPA1L2 HNRNPUL2 HOXA13 HOXA2 HOXA6 HOXB3 HOXD4 HOXD9 HPX HRCT1 HSF4 HSPA12A HSPB7 HSPG2 HTT HUWE1 IBSP IDUA IFITM10 IFT122 IFT172 IFT54 IFT81 IGF1R IGF2 IGFBP3 IGSF9B INO80D INPP5A INPP5E INPPL1 INSC INTS11 INTS3 IQCE IQSEC1 IRAG1 IRS1 IRX6 ISYNA1 ITGA10 ITGA11 ITGA2 ITGA3 ITGA5 ITGA7 ITGB1BP2 ITGB3 ITGB4 ITPKB IVD JADE1 JAG1 JAG2 JAM3 JMJD7-PLA2G4B JPH2 KANK1 KANK3 KANSL1 KANSL1L KAT2A KATNIP KCNAB1 KCNQ4 KCNT2 KCTD13 KDM3A KDM4B KDM5C KDM6B KDR KHDC4 KIAA0319L KIAA0753 KIAA1217 KIAA1549 KIAA1671 KIDINS220 KIF13A KIF26A KIRREL1 KITLG KLC1 KLF7 KLHL29 KLHL3 KMT2D KRIT1 KRT2 KRT23 L1CAM L3MBTL1 LAMA2 LAMA5 LAMC3 LATS2 LCAT LCN10 LDB3 LENG8 LGALS7 LGI4 LGR5 LHX4 LHX6 LIFR LIMA1 LIMCH1 LIMS2 LMBR1L LMO7 LMOD1 LMTK1 LMTK2 LOC107983987 LONP2 LOXL4 LPAR2 LPIN3 LRIG1 LRIG2 LRIG3 LRP4 LRP5 LRP6 LRRC37A3 LRRC39 LRRC66 LRRK2 LSMEM1 LSS LTBP1 LTBP2 LTBP4 LTF LUC7L2 LY6G5B LYST LZTR1 LZTS2 MACF1 MAFK MAGEE1 MAGI1 MAMLD1 MAN2A2 MAN2C1 MANSC1 MAOA MAP1A MAP3K3 MAP3K4 MAP3K7CL MAP4 MAP6 MAPK8IP3 MAPKBP1 MAPRE3 MARK1 MASP2 MAST2 MAST3 MATCAP1 MAU2 MAVS MBD6 MCAM MCF2L MCM3AP MDC1 MECOM MED13L MED14 MED15 MED24 MEGF8 MEGF9 MFGE8 MGAM MGLL MICAL2 MICAL3 MICALL2 MINDY1 MINK1 MLLT1 MLLT6 MMP15 MMP25 MMRN2 MN1 MNT MPDZ MPIG6B MPZ MST1 MT-ND5 MT-ND6 MTA1 MTMR11 MTMR3 MTMR4 MTR MTUS1 MUC20 MYH11 MYH9 MYL4 MYLK MYO15B MYO18A MYO19 MYO1C MYO5C MYO7B MYOC MYOCD MYOM1 MYOM3 MYRIP MZF1 NBPF11 NBPF15 NBPF3 NBPF9 NCOR2 NCR3LG1 NDEL1 NDNF NDOR1 NDRG2 NDRG4 NDST1 NEIL1 NFAT5 NFE2 NFIX NHSL2 NINL NISCH NLGN1 NLGN2 NLRP1 NMUR1 NNAT NOD1 NOS3 NOTCH1 NOTCH2 NOTCH3 NPEPPS NPHP3 NPIPA1 NPIPA5 NPIPA7 NPIPB11 NPIPB12 NPIPB13 NPIPB2 NPIPB3 NPIPB4 NPIPB5 NPRL3 NPTXR NPY1R NR2F2 NR3C2 NRBP2 NRGN NRN1 NTN1 NTRK2 NUAK1 NUMA1 NUMBL NUP188 NUP98 NXPH3 NYNRIN OBSCN OBSL1 OCRL OGA OLFML2A ORM1 OSBP2 OSBPL5 OTUD7B OVGP1 OXER1 P3H2 PACS1 PACSIN2 PADI2 PAN2 PARP2 PCDH1 PCDH19 PCDHB10 PCDHB13 PCDHB14 PCDHB16 PCDHB2 PCDHB4 PCDHB5 PCDHB6 PCDHGA1 PCDHGA12 PCDHGA2 PCDHGA4 PCDHGA7 PCDHGB2 PCDHGB4 PCDHGB5 PCDHGB6 PCDHGB7 PCDHGC3 PCDHGC5 PCGF3 PCNT PCP4L1 PDE2A PDE5A PDE8A PDE8B PDZD4 PDZK1IP1 PEAR1 PELP1 PER2 PF4 PF4V1 PFAS PGAM2 PGGHG PHF12 PHF2 PHF8 PHKA2 PHKG1 PHLDB1 PHLPP1 PHOSPHO1 PI4KB PIAS3 PIGG PIK3C2B PIK3R1 PILRB PIP4K2B PIP5K1A PITPNM2 PITPNM3 PITRM1 PKD1 PKD2 PKP4 PLA2G6 PLAT PLCB4 PLCD1 PLCD4 PLCG1 PLEC PLEKHA6 PLEKHG3 PLEKHH2 PLEKHH3 PLEKHM1 PLK2 PLN PLS3 PLSCR4 PLXNB1 PMS2 PNISR PNN PNPLA7 PODXL POFUT2 POLR2A POM121 POMT1 POU2AF3 POU2F1 POU6F1 PPFIBP1 PPIP5K1 PPM1L PPME1 PPOX PPP1R12B PPP1R13B PPP1R3C PRCD PRKDC PROSER1 PROX1 PRPF3 PRPF40B PRR33 PRRC2B PRRT1 PRRT2 PRSS53 PRX PTCH1 PTGDR2 PTPN12 PTPN13 PTPRB PTPRF PTPRG PTPRM PTPRS PTPRU PUS7 PXN PXYLP1 PYGM PYROXD2 R3HDM2 RAB11FIP3 RAB5B RABGAP1 RABL2A RABL2B RAD52 RAD54L2 RAF1 RAI1 RANBP10 RAP1GAP RAP1GAP2 RAPGEF2 RAPGEF3 RAPGEFL1 RAPH1 RARG RASGRF2 RASL12 RBFOX2 RBM24 RBM28 RBM44 RBM5 RBPMS2 RCAN2 RCOR3 REELD1 RERE REXO1 RGL2 RGL3 RGPD3 RGS5 RHBDF1 RHOBTB1 RIMKLB RIPOR1 RIPOR2 RNF180 RNF216 RNF38 RNPC3 ROBO4 ROPN1L RPRD2 RTEL1 RUFY2 RUSC2 RXRB S100A1 SAFB SAMD4A SAPCD1 SASH1 SATB2 SCAF1 SCAP SCARA3 SCARF1 SCGB2A2 SCHIP1 SCMH1 SCNN1D SCRIB SEC16B SEC31B SEC61A2 SEMA3B SEMA3G SEMA4C SEMA6C SERPINA5 SETBP1 SETD1B SETD2 SETD5 SF1 SF3A2 SFN SFPQ SFSWAP SGCG SH2B1 SH3BGRL2 SHANK3 SIK2 SIK3 SIN3A SIN3B SIPA1L1 SKI SKOR1 SLC12A4 SLC12A6 SLC14A1 SLC16A2 SLC22A1 SLC22A17 SLC23A2 SLC25A27 SLC25A29 SLC25A37 SLC29A1 SLC2A4 SLC44A2 SLC5A4 SLC6A3 SLC6A6 SLC6A8 SLC9A8 SLIT3 SLX4 SMAD3 SMAD6 SMARCC2 SMARCD1 SMG6 SMIM10L2A SMIM10L2B SMTN SMURF1 SNAPC4 SNORC SNRNP70 SOBP SOD3 SORBS1 SORBS2 SORBS3 SORT1 SOX13 SOX7 SOX8 SOX9 SP2 SPAG17 SPAG8 SPAG9 SPEG SPEN SPG7 SPPL2B SPRED2 SPTAN1 SPTBN1 SRGAP2 SRL SRPK3 SRRT SRSF4 SS18L1 SSC5D SSH3 SSTR1 ST8SIA6 STARD9 STAT5B STIM1 STK35 STON1 STOX2 STRADA STRIP1 STS STUM STX3 STXBP1 SULF1 SUN1 SUN2 SUPT6H SUSD2 SV2A SVEP1 SVIL SYN2 SYNE1 SYNE2 SYNE3 SYNGAP1 SYNM SYNPO SYNPO2 SZT2 TAF1 TAF15 TAF1C TAF4 TAL1 TANC1 TANC2 TAOK2 TBC1D17 TBC1D8 TBL1X TBX2 TBX3 TBX5 TCERG1 TCF7L2 TCHP TCP11L2 TCTN2 TEAD1 TECPR2 TECTA TEK TGFBR3 THBS1 THRA THRB THSD1 TIMP2 TINAGL1 TJP1 TJP2 TLN1 TMEM131 TMEM131L TMEM164 TMEM178A TMEM201 TMEM40 TMEM43 TMEM47 TMEM63A TMEM86B TMEM94 TMPRSS5 TNFRSF10C TNFRSF11B TNK2 TNMD TNPO2 TNRC6C TNS1 TNS2 TOM1L2 TPR TPRG1 TRABD2B TRAF5 TREML1 TRIM25 TRIM3 TRIM45 TRIM66 TRIP10 TSC1 TSC2 TSPAN18 TSPAN7 TSPAN9 TSPOAP1 TSPYL2 TSPYL4 TTC17 TTC21A TTC21B TTLL3 TTLL4 TUB TUBA8 TUBB1 TUBG2 TUBGCP3 TUBGCP5 TUBGCP6 TUG1 TULP3 TUT1 UACA UBA1 UBAP1L UBAP2L UCKL1 ULK1 UNC13B UNC5CL URB1 URGCP USP11 USP13 USP19 USP24 USP28 USP34 USP40 USP54 UVSSA VAMP2 VANGL1 VASN VCL VIPR1 VLDLR VPS13A VPS13B VPS13D VPS39 VWF WASF3 WDFY3 WDR19 WDR27 WDR90 WFS1 WIZ WNK1 WWC3 WWP2 XPC XPO5 XPO6 XRCC3 XYLT1 YAP1 YLPM1 ZBED3 ZBTB40 ZC3H3 ZC3H7B ZCCHC14 ZDHHC11 ZDHHC11B ZDHHC17 ZDHHC8 ZEB1 ZER1 ZFC3H1 ZFP2 ZFP92 ZFTA ZFX ZFYVE27 ZKSCAN8 ZMIZ2 ZNF117 ZNF142 ZNF160 ZNF182 ZNF213 ZNF251 ZNF300 ZNF316 ZNF335 ZNF337 ZNF462 ZNF503 ZNF512 ZNF512B ZNF516 ZNF532 ZNF608 ZNF618 ZNF621 ZNF662 ZNF667 ZNF704 ZNF736 ZNF76 ZNF783 ZNF785 ZNF789 ZNF800 ZNF83 ZNF865 ZSWIM5 ZXDC

Column: 41591_2022_1789_MOESM4_ESM.xlsx-b_Pro-RTX-Gene
Caption: tocilizumab failed to induce response (multidrug resistant/refractory, n = 40 for histology, n = 3**2**)  Three-way DEG analysis of patients who were pro-rituximab, pro-tocilizumab or refractory
Genes (175): AAK1 ALG13 ALOX5AP AMD1 ANKRD17 ANKRD49 ARL6IP1 ASAH1 ATF6 ATP1B3 AZI2 BCAP29 BTBD1 C1GALT1 CALR CAPZA2 CCDC34 CCL2 CCL8 CCT5 CD226 CD58 CDC40 CDC42 CDK1 CENPE CEP152 CEP55 CERKL CIP2A CMTM6 COA7 COPS2 COPS8 CTSL CWC27 CYB5R4 DCAF13 DCAF6 DCP2 DENR DNAJC25 DNAL1 DNTTIP2 DOCK11 DR1 DSC2 ECHDC1 EIF4E EIF5 EVA1A FAM151B FBXO8 FCGR3A FEZ2 FHIT FNBP1 FPGT FPR3 GDAP2 GMPR2 GSKIP HAUS2 HAVCR2 HIGD1B HMMR HPS5 IDH3A KCTD17 KIF20B KMO KRABD1 KYAT3 KYNU LACC1 LACTB LMBRD2 LTA4H LYAR LZIC MDH1 ME2 MELK METAP2 METTL6 MGAT4A MGAT4C MOB1A MT1E MTERF1 MTRF1L NCAPH NIP7 NIT2 NME5 NNT NOTCH2NLA NRAS NUCKS1 NXT2 OMA1 ORC5 OSTM1 PAQR8 PDCD10 PDCL PLEKHA3 PLIN3 PLK4 PLRG1 PNP POC1A POLR1F PRKACB PRPF40A PRR11 PSMC6 QNG1 RALA RB1 RBBP9 RBM18 RBM45 RCN1 RIOX2 RIT1 RMDN2 RNASEH1 RNF145 RPE RPL7L1 RRP8 SAMD13 SCO1 SCOC SHCBP1 SLC31A2 SLC38A6 SLC4A7 SMC4 SMKR1 SMPDL3A SNX4 SRRD STEAP4 SUV39H2 SUZ12 TAF1B TAF1D TCAIM TCEAL9 TDG TDO2 TES TFB1M TFEC TMEM165 TMEM229B TMX1 TNFSF13B TNFSF8 TOP2A TRMT10A TUBB3 TWF1 UBE2K VAPA VTA1 WASHC4 WDR12 ZMAT2 ZNF267 ZNF561 ZNG1E ZP3

Column: 41591_2022_1789_MOESM4_ESM.xlsx-c_Pro-TOC-Gene
Caption: tocilizumab failed to induce response (multidrug resistant/refractory, n = 40 for histology, n = 3**2**)  Three-way DEG analysis of patients who were pro-rituximab, pro-tocilizumab or refractory
Genes (299): ABHD14A ABHD8 ACTL10 ACYP2 ADISSP ADORA2A AGT ALKBH6 AMPD1 ANKRD16 AP5S1 APOM ARFIP2 ARID5A ASPHD2 ATAD3C ATF4 B3GALT4 B4GALT7 BCAS4 BIK BLVRB BOLA1 BORCS6 BTD C11orf71 C16orf86 C19orf25 C4BPB C7 C9orf85 CCDC107 CCDC12 CD177 CD1E CD79B CDK2AP2 CDPF1 CEBPD CFAP410 CH25H CHI3L2 CHMP7 CHRNE CHST12 CLEC4G CLTB CNPY3 COMTD1 COQ4 CREB3 CTDNEP1 DCTN3 DDA1 DDOST DDX39A DERL3 DEXI DHRS7B DNAJB1 DNAJB9 DNAJC30 DNAJC4 DOLPP1 DUS1L DUSP2 DUSP28 DUSP5 ECSIT EEF2 EFNA4 EGLN2 EID3 EIF1 EIF3D EIF3G EIF4EBP3 EMD ERCC1 ERG28 ERLEC1 EXOSC7 FAM120AOS FAM161B FAM174A FAM177A1 FBL FBXO6 FDXACB1 FGF18 FLYWCH2 FOLR2 GADD45A GMPPB GNB1L GOSR2 GPR108 GPX7 GRHPR GTF2IRD2B GTPBP6 GZMM HAAO HAGHL HDAC3 HDHD3 HEBP1 HEXIM2 HLA-F HMGCL HMGN2 HSD11B1 HSD17B8 ICAM2 ID3 IDNK IER3 IER5L IFT27 IGFLR1 IL12RB2 IL5RA ISOC1 ITM2C JMJD6 JMJD7 JUNB KHK KIF22 KLF13 KLRG1 KXD1 LCK LCN8 LOC102724594 LRRC61 LTC4S LYZ MAD1L1 MAF1 MAGEH1 MED19 MEF2B MEI1 MGMT MIIP MON1A MPST MPV17L2 MRM3 MRPL2 MRPL9 MRPS26 MRPS31 MSRB2 MTFR2 MVD MZB1 NAGLU NELFE NINJ2 NMRAL1 NOC4L NOP53 NR2C2AP NSMCE3 NUBP2 NUCB2 NUDT16L1 NUDT8 OCIAD2 ODC1 P2RY12 PAFAH1B3 PAOX PDK1 PDRG1 PET117 PEX16 PEX39 PFDN1 PGAM5 PHKG2 PIERCE2 PIH1D1 PINLYP PINX1 PIPOX PITHD1 PLPP5 PMF1-BGLAP PNOC POLDIP2 POLR2E PPCDC PPIL3 PPP1R35 PPP4C PQBP1 PRCC PRRX2 PRSS21 PSD PTP4A3 PXMP2 QPRT RAB33A RASD1 RBKS RFXANK RGS1 RHBDD3 RITA1 RMND1 RNASE1 RNF122 RPS26 RPS6KB2 RPUSD1 RUMY1 SAT2 SERGEF SFXN4 SHMT2 SLAMF1 SLC12A5 SLC25A11 SLC27A5 SLC2A8 SLC35H1 SLC40A1 SLC50A1 SMPDL3B SPAG4 SPIB SPINDOC SPSB2 ST3GAL5 ST6GALNAC4 STARD5 STN1 STUB1 STX5 SURF2 SWI5 TAPBPL TARBP2 TBCC THAP3 THAP4 THAP8 THYN1 TIFA TIGD5 TIMM22 TM9SF1 TMBIM6 TMEM150B TMEM186 TMEM187 TMEM54 TMEM9 TMUB1 TNFRSF18 TNFSF12 TP53I3 TPD52 TPGS1 TPRA1 TRAPPC6A TRPT1 TSEN54 TSPAN13 TSTD1 TTI2 TXNDC11 TXNDC5 TZMP1 UBE2D4 UBE2E3 UBL7 UCK1 URM1 USF2 USP39 WBP1 WDR18 WNT10A XPA YIPF2 YJU2 ZBP1 ZC3HC1 ZFAT ZFTRAF1 ZNF416 ZNF428 ZNF784 ZSWIM3
